Source: Rummagene, which extracts columns of genes from supplementary tables. Genes are given as human symbols even where the study used another organism, and not in the table's order.

Genes (19): ADORA2A, ALDOC, CCL17, CCL2, CCL3, CCR7, CD40, CD5L, CD7, CXCL10, EGR2, GAPDH, GJB1, GNLY, HBEGF, LTB, NR4A3, RLN2, SELL
Column: ace0006-0155.nxml--Gene
Caption: upregulated and three downregulated genes. Primary cellular functions of these genes are listed in **Table 4**  Main cellular functions of genes assessed by real-time reverse transcription-polymerase chain reaction (RT-PCR)GJB1GNLYIL-8NR4A3CCL2CCL3ALDOCADORA2AHBEGFLTBRLN2CD7EGR2CXCL10TNFRSF5SELLCD5LCCL17CCR7GAPDH

Paper: PMC2049045
